Gene lists read by software from the paper's tables and supplementary files (Rummagene). Names were converted to human gene symbols, whatever the organism studied; row order is not kept.

Genes (29): ERBB3, RB1, PRKDC, FCAMR, BCORL1, KDM5A, NTRK1, KRAS, MAP3K1, KMT2C, TP53, RIC8A, KMT2D, BRAF, CDC73, ARID1A, STAG2, CBL, BCOR, LCE1F, RUNX1T1, CTNNA1, ERBB2, ATR, MSH6, FBXW7, CREBBP, CDKN2A, FOXP1
Column: WJGS-16-1449.nxml-Table_3-Gene

Paper: PMC11135321
